Gene lists read by software from the paper's tables and supplementary files (Rummagene). Names were converted to human gene symbols, whatever the organism studied; row order is not kept.

Genes (18): APP, CD40, CD48, CD6, CD86, CRYGC, GRN, IL16, ITGB2, LCK, NAMPT, PECAM1, PTPRC, SELPLG, SEMA3F, THBS1, TNFSF10, TNFSF12
Column: 12974_2024_3048_MOESM1_ESM.pdf-3-MHC_I

Paper: PMC10908016
